Paper: PMC6584801
Gene lists read by software from the paper's tables and supplementary files (Rummagene). Names were converted to human gene symbols, whatever the organism studied; row order is not kept.

Column: fonc-09-00500.nxml--Host_gene
Caption: that circRNAs may function as new potential markers in normal stem cells and CSCs (**Table 2**)  Application prospect of circRNAs in CSCs targeted therapySNX27MED13LMDM2MFFATXN10HIBADHGprc5aLMO7CGAS
Genes (5): DOCK1, ITCH, ADAT1, EIF4G3, UBAP2

Column: fonc-09-00500.nxml--Target_gene
Caption: that circRNAs may function as new potential markers in normal stem cells and CSCs (**Table 2**)  Application prospect of circRNAs in CSCs targeted therapySNX27MED13LMDM2MFFATXN10HIBADHGprc5aLMO7CGAS
Genes (5): BCL2, CTNNBIP1, TERT, DAB2IP, STAT5A

Column: fonc-09-00500.nxml--Parental_gene
Caption: that circRNAs may function as new potential markers in normal stem cells and CSCs (**Table 2**)  Application prospect of circRNAs in CSCs targeted therapySNX27MED13LMDM2MFFATXN10HIBADHGprc5aLMO7CGAS
Genes (8): ATXN10, CGAS, MED13L, SNX27, HIBADH, MFF, MDM2, LMO7
